Paper: PMC13748645
Gene lists read by software from the paper's tables and supplementary files (Rummagene). Names were converted to human gene symbols, whatever the organism studied; row order is not kept.

Column: 41698_2026_1618_MOESM2_ESM.xlsx-TableS4-Table_S4_CancerCells_TGFBI_gene_expression_profiles
Genes (1594): EMP1, PLXDC2, UNC80, ANTXR1, TSPAN10, EIF4A2, SLC25A26, SULF1, TNFRSF1A, ATP6AP2, ANKRD44, ZC3H14, IWS1, ZHX2, CDC50A, TRAM1, TIAM1, MYO1C, RPS3A, GART, GNL3, CHST11, CPLANE1, MOSMO, NFKB1, SH3KBP1, NIT2, SFMBT2, MDM4, ST6GALNAC2, ARHGAP26, LARGE1, PDCD11, PTCD3, ZNF827, HIBCH, LYST, FSTL5, ENOSF1, CA8, PRKD1, ALMS1, AKAP9, GSTA4, BICD1, PTAR1, CARS2, IFT88, CST3, RNF217, MED13L, MT2A, DUSP16, CILK1, NRCAM, PHF20L1, SRSF8, TMEM168, MFGE8, VAT1, RBMS3, RAB18, TMED5, ATF7IP2, SLC7A1, MMP17, ZFYVE16, CDC14A, PTCHD4, RNF175, TBC1D22A, RAPGEF1, MT-ND3, NDFIP1, SNAI2, GALNT11, DGKH, POGZ, EXOC7, SCMH1, KAZN, NECTIN3, KIF13B, CTSC, NEDD9, SLC45A2, TBX3, CUX1, THBS1, MLANA, TRPV2, CEP95, SERPINF1, SINHCAF, SF3B2, TAPBP, TMEM135, CHCHD3, SRP14, STAU2, SLC35F5, PPP2R2A, RBL1, NAV2, IPO8, EPB41L2, BTG3, GAS2L3, ERP29, SERINC3, TGFBI, PCDH7, RPL18, PPM1K, RBFOX2, GPHN, ZNF654, CCN3, HDAC9, GPR143, SLC22A23, ZBED4, FER, ARHGAP15, POLR2F, PPP6R2, RGS1, CCNI, OSBPL1A, UBR3, ENC1, CDYL, SLC7A11, ENOX1, SPTAN1, PABPC1, GAD1, AAMDC, SMC4, MAP4K5, HLA-A, LAMA4, SPATA20, SPARC, VPS54, CDH3, PMS1, SSH1, ZRANB3, MGAM2, MBTPS1, FBXL2, CLMN, NUDT3, RAD51B, SEC31B, NPC1, TYK2, ALG8, PXN, WDR19, DYNC2H1, CCS, JAZF1, ZHX3, CUL1, SLC38A6, CABLES1, RPL35A, SLC38A2, MAP4K3, DNAAF9, JAG1, SWAP70, ZNF717, RPL19, TMTC2, USP6NL, TMEM178B, LRIG3, MIMS2, COL3A1, SERF2, ERCC3, DDR1, TLE4, HPS4, LOXL3, FBXO32, PNISR, CCDC14, GPC6, MYSM1, TBC1D4, TMEM267, ANXA5, PTPN11, CSPP1, NACA, MITF, PRICKLE1, AGPAT3, SLC31A1, INTS4, LYRM4, RPRD1A, HIPK2, HSP90AB1, ACTN1, UAP1L1, MAGI2, USP12, SRGAP1, ALCAM, CDC42SE2, HMBOX1, ATP2A2, FOCAD, NPL, TNFRSF14, TRAPPC12, CDC42BPA, PLP1, AUTS2, AGAP1, PDS5B, SYNM, VPS13C, TDRD3, DYNC2I1, SGK1, BICRAL, IPO9, GEN1, LNPK, DNAJC13, RAP1A, COLGALT1, BASP1, APOE, PTPRS, GTF2I, ETNK1, RNF115, SAMD5, MLLT3, KANSL1, TASP1, ZNF704, CHD9, PPP2R3A, ICE1, RNF150, NCK2, TNRC6C, TTYH3, PLCB4, CCND3, QKI, PRNP, FRMD8, USP9Y, HNRNPA2B1, NPTN, ACBD6, NTM, CPN1, IVNS1ABP, PITPNB, KCTD9, INTS9, SNED1, KLF9, NCOA7, ATP2B1, DDX6, ZC2HC1A, TAF3, RINT1, TENM3, ARHGAP28, NAA35, TNFRSF21, ENTPD4, CTSB, TPT1, ATP8A1, GOLT1B, PRKDC, FGD4, HMGA1, SPRY2, DAAM1, RBM28, GOLGA8A, FN1, LRRFIP1, ZBTB43, SERPING1, CSE1L, SUCLG2, LOXL4, UPP1, CRYBG3, MYL12B, DCUN1D4, PDE8A, DIP2B, TMEM87B, ERP44, MYO9B, MACROD2, STRBP, PCMT1, BAZ1B, GGA1, SLC35F1, EPB41L3, ULK2, METTL8, OFD1, SRRT, DDX5, ZMYM5, POLR1A, HMCN1, PAX3, ELMO1, MVB12B, EEF2, PAM, RXRG, MRTFA, COMMD1, DSTYK, FAP, TTC28, SKAP2, TSEN2, PTBP3, CCNH, MAF, ADGRL2, PLAUR, CD2AP, MDGA2, RPTOR, AASS, ZNF106, RUFY3, STXBP6, AMMECR1L, CLIP4, AKAP6, RIPOR2, CHFR, CACNA2D1, DCT, PNN, UBA3, CTTN, ZFAND6, TUT7, GBP2, EVA1C, IFI16, ITPRID2, DENND4B, SLC25A43, COQ8A, MAP4K4, ENTHD1, CAPN2, NAMPT, PRRX1, SUPT3H, PACSIN2, RPS27L, PCOLCE, PLPP1, LIMA1, GGA3, ALDH1A1, TM9SF2, STAT3, SNU13, RBM4, CORO1C, NFX1, CRACD, SVIL, DPP7, CIAO1, STK32A, NHLRC3, PTPRM, FMNL2, COL19A1, SLC18B1, NASP, CENPF, RAB8B, ROR1, SARS1, CNST, MMP16, CTNNA1, MEF2A, PTTG1IP, MTRR, CBFA2T2, ARHGAP42, SGIP1, SNX8, CD81, PPP4R2, ITFG1, DPY19L1, PGK1, MAPK1, CDK14, CDK17, LAMP1, METTL9, FAM114A1, DPYD, ADAMTS3, MNMIP1, TRIO, HELZ, CLTCL1, EXOC3, ATP6V1D, CACNA1A, SFI1, OXA1L, NAP1L1, TPR, GHR, PRKRIP1, CENPP, STAT2, SLC38A1, GMPR, TMEM67, TMEM65, TIMP3, PDIA3, RTN4, CNTN4, DIAPH2, TXNRD1, ADGRB3, AGK, GYPC, NELL1, ELL2, SETBP1, FANCL, GOLPH3, NEK7, DOCK4, RHEB, TBCD, ZNF608, PPP1R12A, CREB5, CKAP4, HSPA8, RPS6KA3, DYNC1H1, GARNL3, MTUS1, RASA3, TMF1, TJP1, SLC35B2, MT-CO1, GK, QPCT, GBE1, BIN3, FUS, ZDHHC20, PIK3CA, NELFCD, GAB2, GPRC5B, NFIA, SBNO2, PLSCR1, MAGI1, BLTP2, RAB5A, RHOJ, SHC4, PARP14, COL18A1, PLAG1, NRXN3, RHOQ, UBL3, TFAP2A, PNPT1, STK39, SEMA3B, RRBP1, ZNF697, ABCA1, R3HDM1, RUNX1, PDE4D, PSAP, PFKFB2, PTPRK, GALNTL6, CORO2B, RACK1, ZEB2, OSMR, RPL5, EHBP1, IQGAP1, ITM2B, MROH1, RAI14, FTL, ABCD3, DDX55, RPL32, SLC39A7, MRPS31, RPL27A, SPPL3, PRAME, ABHD17B, ODF2, CMTM7, DHX57, ZFHX3, ABCC2, CAB39, UTY, ATP10A, RPL7A, KCNQ5, PDK4, CNOT2, CD109, BMPR1B, MET, TBC1D14, UBE2N, RUNX2, TNPO3, ASTN2, IGF2BP3, SERINC1, AKAP8L, IGF2BP2, ITGAV, CHD2, CPSF7, DCLK2, CEP128, AEBP1, HAS2, NR6A1, PIBF1, KIZ, GABRG3, HYCC1, ADAM12, PDE10A, YBX3, USP3, RALYL, PLOD2, FASN, PAN3, GABARAPL1, SCARB1, MAML2, BPTF, KIT, IGFBP5, VEGFB, LONP2, UGCG, SIPA1L3, NPAS2, LPIN1, SLC4A7, APAF1, ARFGAP1, AGAP3, PRTG, ARPP19, EYA4, TET2, RPS6, SLC27A1, PCSK2, PPP1R9A, PAG1, MRPL42, WLS, WDR75, SSBP1, MARK1, MTCL2, RPLP0, MOK, CTNNA2, INPPL1, SRPK2, PEX1, IFNGR1, EWSR1, EFHC1, ELK3, CNTNAP3B, GOLPH3L, NF1, WIPI1, NPIPA1, SEPTIN10, SNX25, MTCH1, TRPM1, KIF13A, NPLOC4, RBM19, ATXN10, MEGF10, TRIM4, RIF1, RAP1B, KLF12, RPS4X, CATSPER2, CDK19, NDFIP2, TEX10, METTL25, DAG1, EMC10, SRSF5, THOC2, GDI1, KLHL22, KCNS3, SGCE, PDE3A, ELF1, CAP1, PLS3, UBE2O, ZEB1, ST6GAL1, UBR1, MTMR4, HSF4, S100A1, TMEM51, TES, CIRBP, CCDC88A, WSB1, PPME1, YARS1, ATP1B3, TRIM63, RPS5, NARS2, AHI1, FASTK, URM1, STX7, CD47, PLEKHA2, FAT1, VPS37B, MAX, PDLIM5, MSRB3, PCNX2, CIT, CHSY1, IQCK, MAP3K1, SEC11C, RPL4, ATG4B, DNAJC1, CCDC50, SPP1, IL16, XPO1, EIF1, ATXN2L, SEPTIN6, FGF13, PPIP5K2, TSC22D1, COL4A5, MBNL2, TAX1BP1, DNAJA4, SOX4, NOP56, PLEC, IFITM3, RTTN, PRKN, ADCY2, DAP3, ARNT2, ANKRD13D, UFL1, RPS8, SKIL, ESF1, FNBP4, RNF213, IGFBP7, ETF1, MT-CO2, SLC39A11, GNG7, STK24, TPST1, SNTB1, NRP2, DUS1L, APP, ANKRD10, NARF, LIMD1, DHX9, COL6A1, WBP11, F2R, PRKG1, KCNIP4, ATP6V1G1, COL22A1, PPTC7, CLCN3, SERPINE2, DYNC2LI1, ARFIP1, TRIM56, PDGFC, PLEKHA8, HSPA12A, SLC4A2, SMURF2, PPFIBP1, BACE2, KHDRBS3, ACTN4, ARAP2, MRPS5, PAAF1, AMOTL1, JUNB, CEP112, SRRM1, CDC25B, EDIL3, RCOR3, ST6GALNAC3, TMSB4X, KDM2A, SGCD, CSNK1G3, GRK3, COTL1, KCNAB2, CDKAL1, COL1A1, FMN1, ZNF780B, RNF216, SFRP1, ESR2, ABTB2, LAMA1, DNAJC2, HMG20B, CCN2, CAMK2D, HNRNPL, SMC5, DENND4A, EIF2AK2, RPS14, FOXP2, DOCK5, TUBA1C, ASPM, NIPBL, RORA, ARID5B, EP300, ESCO1, CD74, MLPH, COMT, RNLS, CDH19, MYCBP2, HEATR1, NDUFB1, ETV1, L3MBTL4, TEX2, CLIC4, PER1, BRIP1, PYGL, XKR6, SYNE2, RAB21, WARS1, AKAP12, SPON2, SLCO3A1, RPAIN, PPP1R12B, TYW1B, SHTN1, BACH2, RNF157, CHSY3, RBM25, PON2, MCAM, CAST, ZC3HAV1, POLR3C, ADGRG6, XRRA1, TSPAN14, ASAP1, LTO1, GAPDH, AP3D1, PTMA, MED27, PICALM, ACIN1, AHNAK2, THADA, PPP2R2B, PCED1B, SOX5, ZBTB20, EIF5B, ACADVL, RBM5, COL1A2, ROBO1, GREB1, PKIG, ZNF621, KANTR, ZNF516, ST7, PUM3, COL9A3, SPRED1, ZFR, PTPN13, SSBP2, C19orf12, GTF2IRD1, NPC2, SECISBP2L, KLF7, GNG12, HERPUD1, RNF130, GTF2IRD2B, TMOD3, EZR, LHFPL3, FADS3, PIEZO2, SMG5, SCD, RSF1, ADAM23, RPL29, KANK1, BCKDHB, PLOD3, TNRC18, MAP3K20, PAK1, ZFP36L1, ARFGAP3, TMTC1, TPM1, PRKRA, RCAN1, KRAS, CERS6, SEMA6A, SPATS2L, CBX5, THEM4, STOM, INPP5F, GGT7, HSPG2, MAN2C1, SOS2, PARP4, LRP6, ADAR, CLASP1, FYB1, SLC25A37, DHRSX, FBXL20, SMAD3, TSPAN3, PTPRC, TBL1XR1, MICAL1, STK10, MINDY2, FRMD5, LHFPL2, YAP1, OSBPL8, TBC1D16, GIT2, MT-ND5, AMBRA1, RPL15, SRSF9, STXBP1, PSMD14, MBNL1, RPL31, VPS41, RELL1, TUBB, GRIK2, AEBP2, OPTN, ZBTB35, FYN, DROSHA, BMPR2, TAPT1, BMF, RPL8, CNTLN, FHOD3, MARCHF7, ZFAND3, ID4, STARD13, TECPR2, TOGARAM1, MELTF, WAC, EGR1, ATM, CD276, PMEL, SASH1, CPNE1, FTH1, CENATAC, LPCAT2, PALM2AKAP2, SYT14, CASD1, HEATR5B, EML4, PARD3, BCHE, AGPAT5, PFKL, MBP, C2CD3, EIF2AK4, TACC1, MLIP, SSB, SRSF2, CEMIP2, PLK2, EPS8, GFRA1, MACF1, MGAT1, HACD1, CECR2, ANKRD50, ROBO2, OGT, ITPKB, MSI2, NFKBIZ, MOSPD2, RERE, CDC42BPB, SUPT16H, FOXO1, C12orf76, OLA1, LONRF1, PLEKHH1, NKAIN3, GIGYF1, ACBD3, NCKAP5, PCDH9, BRD9, PLEKHA1, CDC42EP3, AGTPBP1, VIM, TUBA1A, TIMP1, CSGALNACT1, ARB2A, TYRO3, SLC20A1, PRP4K, PI4KA, LSAMP, OCA2, FLYWCH1, PBRM1, RPS18, AFAP1, TBC1D15, NBEA, CNTNAP3, WDR91, UBAP2L, GAREM1, CBLB, DMXL1, TNPO2, MCL1, HLA-DRA, STAT1, NEK6, TRIM38, FDPS, GPR180, ZNF84, PLEKHA5, CDKN1A, PPIE, LRRTM4, PFKFB3, SLC12A2, TPD52L1, PRKAR1A, CPED1, SCPEP1, ITGB1BP1, ARIH1, OSBPL10, ENPP2, ZRANB2, GNPTAB, SLC19A2, MYO1B, NCOA6, EDNRB, PIAS1, KCTD20, PCMTD2, TRAF5, PHLDA1, CTHRC1, MT-ND2, KPNB1, ZMYM2, NBPF15, PUS7, LGALS1, B2M, RPL23, EMP3, GPR158, BACH1, ANKRD36, MAP4, C2CD5, CNTRL, SON, TNFRSF19, NRIP1, LCORL, RPL34, PRRC2B, ANKRD28, UBA2, FARS2, MARCHF6, ITGB5, C6orf89, ATOSA, PAWR, CCSER1, VPS13B, PDE4B, MAP3K12, CEP192, BHLHE40, TNIK, TRIP6, SNRNP70, HSPA5, TMEM259, AHCTF1, EHBP1L1, LAPTM4A, AZIN2, ZNF33A, CABIN1, NIBAN2, RPS4Y1, FLII, LUC7L3, CPQ, TENT4A, PITPNC1, SHQ1, DVL3, SOX10, MCOLN3, PSD3, MEF2C, NDUFV1, TRIQK, PHF19, ACER3, DZIP3, BTG1, BSG, TMEM263, PCLO, ERBB4, ZNF532, PAPSS1, USP54, MDN1, TMEM165, TRPV4, NUBPL, CACNA1C, INPP4B, FLOT1, LRBA, TMEM59, ATAD2, MT-ATP6, NIPAL3, A2M, PLAT, CD9, DCAF5, MTBP, LPAR6, KCNMA1, DSG2, SELENOO, AOPEP, RIC1, DNAH14, RUBCNL, FBXL7, RXYLT1, PAXBP1, RBM6, MICU3, SERINC5, EIF3B, ACSL4, COBL, N4BP2L2, C3orf38, CHL1, XYLB, FAM133B, CADPS, DPYSL2, TXN, BZW2, FRY, TUBB6, PHLDB1, RAB14, RPL37A, SORBS3, SLC7A5, ST13, RPS23, RABGGTB, TGDS, GPCPD1, MEIS2, GNS, RNF19B, FAR2, PHC2, SORBS2, B4GALT5, RPL13A, TNKS, COL5A2, CGGBP1, XIAP, SS18L1, MFSD12, DLG2, VPS13D, ZFYVE26, UBE3C, CLNS1A, CHKA, PARD3B, CSNK1D, ITGA9, FNDC3B, RANBP17, USP15, LRAT, CTDSPL, NIBAN1, MORF4L1, SLF2, MCF2L, ZC3H6, TGFBR2, EFNA5, PPFIA1, ATF7IP, POC1B, COL8A1, RAD9A, EPS15, MPDZ, VRK2, MORF4L2, SPRY4, LRRC39, SH3TC1, SLC22A15, ITM2C, CCT5, BNC2, ARHGAP21, SND1, DMD, WDSUB1, MAPK8, ATXN1, PJA2, TMEM87A, SUPT6H, SBNO1, ALDH1A3, PRPF40A, VPS50, INO80D, ZNF69, TMBIM6, KCTD13, TMSB10, ELMOD3, SSR1, LEMD3, STOX2, PDE7B, TMC6, B3GALNT2, VGF, CANX, RMDN1, NSMCE2, CYTH3, NEMF, ARHGAP18, APPL2, FRMD6, CKAP5, RHOA, ANKRD30B, MT-CYB, PRKD3, UTRN, RASA2, RAP1GDS1, IGF1R, RCOR1, NRG3, KAT6B, MLH3, RAB11FIP2, IRS2, CCND1, PTPRZ1, SCN9A, ENTREP1, OPHN1, FRMD4B, BBX, RPL11, UBAP2, MYO10, EGLN3, AUH, TYRP1, SLC26A2, TRPM3, POSTN, MTR, SORCS1, COL11A1, KCNN2, SNX1, BRI3, KRR1, INTS3, RAPGEF4, OLIG1, CTTNBP2, MCU, LZTR1, ELOVL5, EEF1A1, TRRAP, CDK2, RPLP1, CCDC138, REV1, CYP27A1, KCNMB4, BIRC7, DDX42, DOCK8, EBF3, KHDC4, IQCJ-SCHIP1, BNIP3L, PLCB1, DAPK1, CFH, VPS53, NPAS3, ARHGEF11, CUTA, KIF26B, GRN, LRP2, SLC25A13, SEPTIN9, ATP1B1, GDNF, LPAR1, RCN2, CNIH3, PABPC1L, TRIM2, DLGAP1, CSNK1A1, CDHR3, ABCA5, ELF2, IL6ST, COL27A1, VCAN, CCDC171, NRG1, SLC25A12, TMEM167A, MT-CO3, MAP1B, ADGRE5, GNAL, ABCB5, HLA-C, UBASH3B, ATAD3B, MAT2A, PWWP3A, EMILIN1, RNF111, DDB1, SUMF1, SAP130, ETV6, S100A13, PIM3, PARP8, ARL6IP6, SIPA1L1, WWTR1, TXNIP, ZNF133, ARHGAP12, RALGPS2, LGR4, TCF12, SERPINB6, UBAC2, HGS, MAST2, PRUNE2, TPTEP2-CSNK1E, SMC6, TTYH2, CDKN2A, NSUN2, CEP85L, SEMA5A, ARL15, MCM3AP, FAM178B, QDPR, FZD6, LRCH1, SPATS2, EXOC1, ITGB8, AFG2A, HGSNAT, RBPJ, NREP, LARP4B, LRRK2, WDR43, GTF3C3, SH3D19, WDFY2, PLD1, CHD3, MYLIP, KLHL24, APLP2, CTSL, HIVEP3, DSTN, MPZL1, ARMC9, HSP90B1, NAV3, COX4I1, NUMA1, RESF1, ARRDC3, TRAM2, GALK2, ANKRD11, KCNH8, UBE2D3, DIS3L2, UBE2E2, PPP2R5E, ANKH, TMEM144, ANXA4, PGPEP1, CCNL2, PER3, PCF11, SERPINE1, HORMAD1, MBOAT1, RPL13, SARAF, UBXN2A, APOD, SCARB2, DUSP4, XRN2, SYNE1, SLC6A15, ANKRD36B, XRCC6, NLK, XPO6, LRRFIP2, SUN1, CD63, ANKRD26, NXF1, PPIB, FHIT, CSKMT, CLK2, CHST9, EXOC6, DST, STIM2, ARHGEF28, PCCA, ARHGAP24, MCTP1, WDR1, LEPROTL1, RBM20, RPS2, NINL, DUSP6, STK17A, GPAT4, DARS1, AFF3, ANKRD36C, UGP2, FAM177A1, LRPPRC, GLG1, FAM91A1, DLL3, PROS1, ETV5, GSN, EXOC6B, SURF4, CYSLTR2, DCAF6, DMXL2, DCAF10, KAT2B, LTBP1, MESD, ZMAT3, NEGR1, EYA3, PRSS23, LRP8, ADGRV1, ANK2, AP5Z1, SH3PXD2B, MAML3, POM121, GABBR1, ABR, SYNPR, MIB1, CSPG4, MT-ND4, ITGB1, ITGA2, EIF3D, RASSF4, ENDOD1, LRRC1, STK38, SENP6, NEDD4, P4HA1, CEMIP, SDK1, EYA1, SELENOF, PARVB, ATP1A1, XPC, TAB2, LDLRAD4, SYTL2, SPAG9, HMGA2, DENND1B, SLC44A1, CLOCK, CNOT6L, FHL2, MRI1, CMTM6, GASK1B, TNFRSF10B, CALR, CRYL1, GLCE, LEF1, PHF14
